Source: Rummagene, which extracts columns of genes from supplementary tables. Genes are given as human symbols even where the study used another organism, and not in the table's order.

Genes (236): ABCC1, ACADSB, ACO1, ACSF2, ACSL1, ACSL4, ACVR1B, ADAM23, AEBP2, AGPAT3, AGPS, ALOX12, ALOX12B, ALOX15, ALOX15B, ALOX5, ALOXE3, AMN, ANO6, AQP3, AQP5, AQP8, ATF3, ATF4, ATG13, ATG16L1, ATG3, ATG4D, ATG5, ATG7, ATM, ATP5MC3, BACH1, BAP1, BECN1, BID, BRD7, BRPF1, CARS1, CCDC6, CD82, CDCA3, CDKN2A, CDO1, CFL1, CGAS, CHAC1, CHP1, CIRBP, CLTRN, COX4I2, CPEB1, CS, CTSB, CYB5R1, CYBB, CYGB, CYP4F8, DCAF7, DDR2, DLD, DNAJB6, DPEP1, DPP4, DUOX1, DUOX2, EGFR, EGLN2, EGR1, ELAVL1, ELOVL5, EMC2, EPAS1, FADS1, FADS2, FAR1, FBXW7, FLT3, FOXO4, G6PD, GABARAPL1, GABARAPL2, GJA1, GLS2, GOT1, GPAT4, GRIA3, GSK3B, GSTZ1, HDDC3, HIF1A, HILPDA, HMGB1, HMOX1, HRAS, IDH1, IDO1, IFNA1, IFNA10, IFNA13, IFNA14, IFNA16, IFNA17, IFNA2, IFNA21, IFNA4, IFNA5, IFNA6, IFNA7, IFNA8, IFNG, IL1B, IL6, INTS2, IREB2, KDM5A, KDM5C, KDM6B, KEAP1, KLF2, KMT2D, KRAS, LCE2C, LGMN, LIFR, LIG3, LONP1, LPCAT3, LPIN1, LYRM1, MAP1LC3A, MAP3K11, MAP3K14, MAPK1, MAPK14, MAPK3, MAPK8, MAPK9, MDM2, MDM4, METTL14, MFN2, MIB1, MIB2, MICU1, MIOX, MLLT1, MMD, MTCH1, MTDH, MYB, MYCN, NCOA4, NDRG1, NOX1, NOX3, NOX4, NOX5, NR1D1, NR1D2, NRAS, OSBPL9, PANX1, PAQR3, PEBP1, PEX10, PEX12, PEX2, PEX3, PEX6, PGD, PGRMC1, PHF21A, PHKG2, PIEZO1, PIK3CA, POM121L12, POR, PPARG, PRKAA1, PRKAA2, PRKCA, PTEN, PTPN6, QSOX1, RPL8, SAT1, SCP2, SELENOI, SIRT1, SIRT3, SLC11A2, SLC1A5, SLC25A28, SLC38A1, SLC39A14, SLC39A7, SLC7A11, SMAD7, SMG9, SMPD1, SNCA, SNX4, SNX5, SOCS1, STING1, TAFAZZIN, TBK1, TF, TFR2, TFRC, TGFB1, TGFBR1, TIMM9, TIMP1, TLR4, TNFAIP3, TOR2A, TP53, TRIM21, TRIM26, TRIM46, TSC1, TTPA, ULK1, ULK2, USP11, USP7, VDAC2, WIPI1, WIPI2, WWTR1, YAP1, YTHDC2, YY1AP1, ZEB1
Column: mmc1.xlsx-supplement_table1-564_gene_regulatory_factors_of_ferroptosis

Genes (196): ABCC5, ABHD12, ACOT1, ACSL3, ADAMTS13, ADIPOQ, AHCY, AIFM2, AKR1C1, AKR1C2, AKR1C3, AKT1S1, ALDH3A2, AR, ARF6, ASAH2, ATF2, ATF4, BCAT2, BEX1, BMAL1, BRD2, BRD3, BRD4, BRDT, CA9, CAMKK2, CAV1, CBS, CD44, CDC25A, CDH1, CDKN1A, CHMP1A, CHMP5, CHMP6, CISD1, CISD2, CISD3, COPZ1, CP, CREB1, CREB3, CREB5, DAZAP1, DECR1, DHODH, ECH1, ENO3, ENPP2, ETV4, EZH2, FABP4, FADS2, FANCD2, FGF21, FH, FNDC5, FTH1, FTL, FTMT, FURIN, FXN, FZD7, G6PD, GALNT14, GCH1, GCLC, GDF15, GLRX5, GOT1, GPX4, GSTM1, HCAR1, HELLS, HIF1A, HMOX1, HSF1, HSPA5, HSPB1, IDH2, IL6, ISCU, JUN, KDM3B, KDM4A, KIF20A, KLHDC3, LAMP2, LCN2, MAPKAP1, MARCHF5, MEF2C, MGST1, MLST8, MPC1, MS4A15, MT1G, MTF1, MTOR, MUC1, NCOA3, NEDD4, NEDD4L, NF2, NFE2L2, NFS1, NOS2, NQO1, NR4A1, NR5A2, NT5DC2, NUPR1, OTUB1, P4HB, PANX2, PARK7, PARP1, PARP10, PARP11, PARP12, PARP14, PARP15, PARP16, PARP2, PARP3, PARP4, PARP6, PARP8, PARP9, PDK4, PDSS2, PEDS1, PIK3CA, PIR, PLA2G6, PLIN2, PML, PPARA, PPARD, PPP1R13L, PRDX1, PRDX6, PRKAA2, PROK2, PROM2, PRR5, PTPN18, RARRES2, RB1, RBMS1, RELA, RICTOR, RPTOR, RRM2, SCD, SENP1, SESN2, SIAH2, SIRT1, SIRT2, SIRT3, SIRT6, SLC16A1, SLC3A2, SLC40A1, SLC7A11, SMPD1, SOX2, SQSTM1, SRC, SREBF1, SREBF2, SRSF9, STAT3, STK11, SUV39H1, TERT, TF, TFAM, TFAP2A, TFRC, TMBIM4, TMSB4X, TMSB4Y, TP53, TP63, TRIB2, TXN, TYRO3, USP11, USP35, VCP, VDAC2, VDR, ZFP36
Column: mmc1.xlsx-supplement_table1-Unnamed_1

Genes (9): CHAC1, FTH1, GPX4, HSPB1, NFE2L2, PTGS2, SLC40A1, TF, TFRC
Column: mmc1.xlsx-supplement_table1-Unnamed_2

Genes (103): ACSF2, AGPAT3, ALB, ALOX12, ALOX15, ALOX5, ANGPTL7, ARRDC3, ASNS, ATF3, ATF4, ATP5MC3, ATP6V1G2, AURKA, BNIP3, CAPG, CBR1, CBS, CEBPG, CXCL2, DDIT3, DDIT4, DRD4, DRD5, DUSP1, EIF2AK4, EIF2S1, ELAVL1, FTH1, FTL, GABPB1, GDF15, GPT2, GPX2, GPX4, HAMP, HAVCR1, HBA1, HERPUD1, HIC1, HMGB1, HMOX1, HNF4A, HSD17B11, IL33, IL6, IREB2, JDP2, KLHL24, LRRFIP1, LURAP1L, MAFG, MAP3K5, MAPK14, MMP13, MT3, NCF2, NFE2L2, NGB, NNMT, NOS2, OXSR1, PCK2, PLIN4, PRDX1, PSAT1, RELA, RGS4, RIPK1, RPL8, RRM2, SELENOS, SESN2, SETD1B, SLC1A4, SLC2A1, SLC2A12, SLC2A14, SLC2A3, SLC2A6, SLC2A8, SLC3A2, SLC7A11, SLC7A5, SP1, SRXN1, STEAP3, STMN1, TF, TFAP2C, TFRC, TRIB3, TSC22D3, TUBE1, TXNIP, TXNRD1, UBC, VEGFA, VLDLR, XBP1, YWHAE, ZFP69B, ZNF419
Column: mmc1.xlsx-supplement_table1-Unnamed_3

Genes (113): ACSS3, ADCYAP1R1, ADGRA3, ADORA2B, AGT, ALDH6A1, ALDH9A1, APOE, AQP4, ARHGAP5, ARHGEF26, ATP1A2, ATP1B2, AXL, BBOX1, BBS2, BDH2, BMPR1B, C16orf89, C1orf198, CRB1, CSRP1, CYBRD1, DECR1, DPY19L3, EGFR, EMX2, ETNPPL, FAT1, FBXL7, FGF2, GABRG1, GJA1, GJB6, GLUD1, GPAM, GPC5, GPM6B, GPR137B, GRAMD1C, HADHB, HEATR5A, HEPH, HSD17B6, HTRA1, ITGAV, KAT2B, KCNJ10, KCNN3, LRP4, MAOA, MAPRE1, MEGF10, MERTK, MLC1, MRO, MYORG, NFE2L2, NKAIN3, NOTCH2, NR2E1, NTSR2, PALLD, PAX6, PBXIP1, PHKA1, PLEKHA7, PLPP3, PLSCR4, PLTP, PLXNB1, PRDM16, PRDX6, PSAT1, PSD2, PTGDS, PTPRZ1, PYGM, RAB31, RANBP3L, RFX4, RNF182, S100B, S1PR1, SDC2, SDC4, SDE2, SELENBP1, SLC16A9, SLC18B1, SLC1A2, SLC1A3, SLC25A18, SLC25A20, SLC2A10, SLC39A12, SLC7A11, SOX2, SOX9, SSPN, SUCLG2, TEAD1, TGFB2, TGFBR3, TIMP3, TMEM47, TP53BP2, TST, UNG, WFS1, YAP1, ZHX1, ZNRF3
Column: mmc2.xlsx-Sheet1-Gene

Paper: PMC10882140
